Gene lists read by software from the paper's tables and supplementary files (Rummagene). Names were converted to human gene symbols, whatever the organism studied; row order is not kept.

Genes (68): DEPDC1 ARL6IP1 EFEMP1 TUBB4B CCNB2 SERPINE1 H1-3 PLK1 CKAP2 IGFBP3 SMAGP HMMR CENPF HMGN2 KPNA2 HMGB1 INSL4 TPM1 S100A9 SLC43A2 TBX3 H4C3 AURKA TYMS STMN1 CCNE1 MKI67 DLGAP5 CDKN1C CDC20 BIRC5 UBE2S OLR1 COL17A1 JUN GABARAPL1 PHLDA2 CCNA2 TUBA1B FABP5 FN1 CLU GTSE1 SLC40A1 FLT1 PTTG1 SLC26A2 ASCL2 CCNB1 TPX2 JPT1 LDHA TUBA1C UBE2C TIMP3 SLC22A11 ASPM CSF3R HMGB2 MT2A CKS2 DUSP9 AHNAK HSD17B1 SAT1 TOP2A CENPE CDKN3
Column: mmc4.xlsx-Table_S3_CTB_DEGs-gene

Paper: PMC12624585
